Paper: PMC8033201
Gene lists read by software from the paper's tables and supplementary files (Rummagene). Names were converted to human gene symbols, whatever the organism studied; row order is not kept.

Column: Data_Sheet_1.docx-4-TABLE_4_Correlation_coefficient_vlaues
Caption: in multiple plant species that were included in the phylogenetic analysis are listed in **Supplementary Table 1**  Click here for additional data file
Genes (10): C2 C3 C7 C9 CD1A CD2 CD4 CD6 PLAC8 SUPT20H
